Paper: PMC5061583
Gene lists read by software from the paper's tables and supplementary files (Rummagene). Names were converted to human gene symbols, whatever the organism studied; row order is not kept.

Column: v1.xml-Table-mRNA
Genes (5): CCL24, CXCL1, GAPDH, IL13, TLR2
